Gene lists read by software from the paper's tables and supplementary files (Rummagene). Names were converted to human gene symbols, whatever the organism studied; row order is not kept.

Genes (33): ACTB, ADSL, ALDOA, ALDOC, ATIC, CAD, CCNE1, E2F1, EIF4A2, FOXM1, GLS, GMPS, HSF1, IMPDH2, LDHA, MCM2, MCM7, MKI67, MYBL2, MYC, PCNA, PFAS, PFKFB1, PFKFB3, PGAM1, PPAT, RRM2, SKP2, SLC16A1, SLC16A4, SLC1A5, SLC38A1, SLC7A5
Column: mmc2.pdf-3-Name

Paper: PMC12173056
